Source: Rummagene, which extracts columns of genes from supplementary tables. Genes are given as human symbols even where the study used another organism, and not in the table's order.

Genes (9): APC, BRCA1, CDH1, DAPK1, ESR1, GSTP1, RARB, RASSF1, TWIST1
Column: v1.xml-Table_II-Genesc

Genes (6): APC, BRCA1, DAPK1, ESR1, GSTP1, TWIST1
Column: v1.xml-Table_III-Unnamed_0

Paper: PMC4763714
